Paper: PMC2872313
Gene lists read by software from the paper's tables and supplementary files (Rummagene). Names were converted to human gene symbols, whatever the organism studied; row order is not kept.

Column: ijerph-07-00711.nxml--Gene
Caption: (Table 2) and 15 studies with a continuous trait as the outcome of interest (**Table 3**)  Literature review for continuous outcomes analyzed using a Mendelian randomization approachFTOCRPCRP,LEPRMC4RLCTIL-18
Genes (15): CRP, RBP4, FGB, APOE, PON1, MIF, SHBG, FTO, MTHFR, BCO1, ALDH2, LPA, PCSK9, LDLR, LCT

Column: ijerph-07-00711.nxml--Gene_s
Genes (6): FTO, CRP, MC4R, IL18, LEPR, LCT
